Paper: PMC10347743
Source: Rummagene, which extracts columns of genes from supplementary tables. Genes are given as human symbols even where the study used another organism, and not in the table's order.

Column: 12967_2023_4326_MOESM1_ESM.docx-2-Gene
Caption: In the current study (Fig. **1**)  Additional file 1: Figure S1. Principal component analysis (PCA) demonstrated the overview and selection of samples. (a) PCA exhibited the separation of normal (n = 21) and diseased (n = 87) tissues and the mixing of limited (n = 60) and extensive (n = 27) tissues in GSE87466. (b) PCA exhibited separation of lesional (n = 47) and non-lesional (n = 40) tissues in GSE107499 (c) PCA exhibited the separation of active (n = 74), normal (n = 11) and inactive (n = 23) tissues in GSE75214 (d) PCA of the 3 datasets before removing batch effect. (e–f) PCA of the 3 datasets after removing batch effect, annotated by (e) data resources and (f) types of mucosal lesions (UC included = 208). Figure S2. Consensus score of different clustering numbers. Figure S3. WGCNA of the samples. (a) Three samples were removed for the outliers. (b) Power selection based on the R^2. (c) Clusters of the gene module. (d) Detailed GO enrichment result for each cluster. Figure S4. Enrichment of the key therapeutic targets. (a) Enrichment of the key therapeutic targets in GSE73661. (b) Enrichment of the key therapeutic targets in GSE16879. (c) Immune patterns comparison between IIA non-responders (IIA-NR) and IIA responders (IIA-R). (d) GO enrichment of genes upregulated in IIA responders (Log2FC > 1, Pvalue < 0.05). Figure S5. scRNA-sequencing of GSE182270 and GSE150115. (a) The localization of 16 genes in GSE182270. (b) The UMAP plot of the cells in GSE150115. (c) The localization of TNFSF13B and PRLR in GSE150115. (d) The expression of TNFSF13B on monocytes derived from different patients. Figure S6. Epithelial PRLR inhibited TNFSF13B of macrophages through attenuated CXCL1-NF-κB signaling (a) PRLR-overexpressed Caco-2 cells were constructed. (b) Cellular localization of differentially expressed cytokine related genes (c) CXCR2 inhibitory SB225002 (10 μM) and NF-KB pathway inhibitor Bay 11–7082 (1 μM) were used to block the CXCL1-induced effect. The TNFSF13B levels were detected by Western blot. Table S1. Detailed information of the included datasets. Table S2. Detailed Mayo scores of enrolled patients at baseline and post-treatment. Table S3. Included therapeutic pathway genes and their source databases. Table S4. Comparison of clinical traits between 3 clusters. Table S5. GO enrichment for each WGCNA module. Table S6. Marker genes of each CrossICC subtype. Table S7. The CrossICC subtypes of each sample. Table S8. The performance of different combinations of two-gene ratio. Table S9. Immunofluorescence signal positive rates of PRLR and TNFSF13B and ratios
Genes (311): LPL, CDC42, THBS1, APOLD1, PIK3R1, HAVCR2, HSD11B1, ITGA2, SOCS1, DDT, MCL1, CCL5, NOD1, KCNJ2, F2, LIMS1, ORM1, MMP8, NOD2, FLNA, TIRAP, PLPP3, SH2B3, IL1A, ILK, ALOX12, RCC2, NME2, TLR1, PRKD1, APP, FRMD8, GEM, HPGD, PTK2B, PTGS2, CLEC7A, ITGB2, PTGER3, CYP11A1, LIMS2, HSD11B2, ZNF304, LY96, SYK, PTPRJ, NR4A3, PPARGC1B, PTGFR, LEP, PRAM1, ITGA11, HLX, PRL, MPIG6B, SIK1, ITGAX, COL3A1, ITGAM, CD14, CD47, ITGAD, PTAFR, IL4, ADAM10, MAPKAPK2, PTGDR, ZFP36, HCK, DUSP1, ANXA3, IL33, LAMA3, TLN1, SELE, CTNNA1, ANXA2, SASH3, CCR2, EMP2, ORM2, COL16A1, CREM, ADAMTS1, FN1, MAVS, PDGFA, KLF4, AKR1C3, EDNRB, ITGA5, ATF3, LILRA5, CUL3, IL6R, ITGA9, ANGPTL3, CD2, CBR1, TLR3, RGS2, LAMA5, PTGER2, TYROBP, JAK2, ARHGEF2, PSEN1, LYN, EDN1, IL23R, CITED2, PTGER1, PRKCQ, EDNRA, ITGA6, AGER, ABL1, PDGFRA, ADAM8, PRLR, PPARG, PTGDS, TBXA2R, ANXA5, PDK4, AKR1C2, ITGB1BP1, CD9, STAT3, VAV1, SERPINE2, SEMA7A, CXCL8, ITGA1, BST1, CCL19, CD86, PTK2, PTGIS, CELA2A, APOE, MYD88, TLR9, TEC, ITGA2B, MADCAM1, ANXA1, LBP, SLC2A10, TLR2, PTGS1, ARID5B, F3, CHPT1, NR4A2, ADAM11, ITGAL, PTGES, BLK, PLA2G6, FERMT3, ITGA10, MITF, ITGA4, MAP3K8, AKR1B1, MYH9, C1QTNF1, BCAR1, LAT, ISL1, PTPN11, AKR1C1, PTPRC, ISG15, PPARGC1A, PTGIR, GHR, CCM2, LGALS9, C1QTNF4, BCL10, HSPB1, ARFGEF2, CD177, TBXAS1, SCGB1A1, THY1, SELENOK, THBD, TLR4, NFATC4, FCER1G, FERMT2, S100A6, PTGFRN, F11R, FERMT1, TSPAN32, APOA1, SELP, SOX9, ITGAV, KLF2, RCAN1, ZYX, CD36, IFNGR1, LILRA2, PRKCD, RIPK2, NOS3, DOCK1, PLA2G10, ITGB3, HLA-E, ADAM15, PTN, PDPN, UBASH3B, EGR3, HPGDS, ADAM9, AZU1, ITGA7, FUT8, CD300A, TICAM1, FZD5, PTPRA, ERBIN, IFNG, DHX9, HMGB1, CD40LG, CCN1, IL23A, CCL3, RIGI, IL12B, ITGB5, CD63, NR4A1, PLA2G4A, IL6, ITGAE, ITGB1, ITGB4, BMP2, RIPK1, EGR1, ITGBL1, ITGB7, FGR, DMTN, PRKCA, PYCARD, TIMP1, FADD, PHACTR4, MIF, HDAC2, CARD9, ITGB8, NRP1, PIBF1, ITGB6, ANXA6, ITGA3, PRKG1, IFIH1, CDH17, CCN2, FOSL2, SPN, WNT5A, ADAMTS13, PAFAH1B1, NEDD9, ANXA4, CYBA, FYB1, PDGFB, VAV3, NDRG1, AGT, TWIST1, S100A10, PLA2G7, DST, ITGA8, PTGER4, TXK, RASGRP1, CLU, CXCL2, GH1, ELL2, ADAMTS18, LPCAT2, CEACAM1, SRC, FYB2, PLA2G4C, IL17A, TNFRSF8, HBEGF, PF4, HRG, LOXL3, PLEK

Column: 12967_2023_4326_MOESM1_ESM.docx-5-Marker
Genes (459): SPON2, GSN, C3, BCAT1, SLC17A4, RASSF2, SULT1B1, ORAI2, ST8SIA4, CD28, TMEM154, NR5A2, PRKCH, SLC26A2, CCR7, KCNA3, COL12A1, KLHL5, ANTXR1, FMNL3, ATM, KLF12, FCGR2B, LRIG3, GREM1, PTGS2, LEFTY1, FAP, SAMD13, CAPN9, FAM3D, CD48, CA7, GUCA2A, CA4, FKBP10, TNS1, LY96, SLC16A4, CDK14, RAP1GAP, HPGD, STAP1, LOX, ANGPTL2, LILRA3, CXCL6, PXDN, RHOJ, CGN, RPS6KA6, MOGAT3, FNDC1, PPP1R16B, TLR1, ARHGAP9, CLEC4D, FPR2, HEPACAM2, TNFRSF11B, SLAIN1, ARHGAP29, MNDA, F5, TRPM6, MX1, BNC2, SEMA4A, DSE, CHN1, P2RY8, S100A9, HCLS1, THRB, CD93, RSPO3, POF1B, FCN3, MX2, A1CF, ACSM3, ITGA4, CCL21, SPOCK2, FYN, LRP4, COL5A2, TMEM37, HCK, CLEC7A, GMFG, PTPRR, GFPT2, DNAJC12, SYTL5, LCP2, EGF, CDHR5, ITGAL, VNN2, CCR1, GBP5, TREM1, SEMA4G, RAVER2, NNMT, PLEKHA7, SFRP2, FIBIN, GEM, DQX1, CSGALNACT1, TRAT1, BTNL3, PCK1, HSD17B2, CSF3R, GLCCI1, VIL1, ALDH1L1, S100A12, PCOLCE, SYT11, CD53, FGR, SGK2, LTF, TRIM31, DDC, GPR84, SLAMF6, ICAM1, NR1I2, BEST2, CXCL13, AQP9, CXCL10, EFNA1, AKAP5, PRICKLE2, STAP2, DOCK11, LILRB4, HLA-DOB, IL24, FADS1, TMEM119, GPR183, PRR5L, EGFL6, RGMB, IDO1, CLEC4A, GPR15LG, CD2, P2RY13, MEIS1, NR4A3, RETNLB, PPARGC1A, EVI2A, UBXN10, THY1, SLA, AIM2, IGSF3, KCNJ15, LAPTM5, GJA5, LYVE1, CYP2C18, PKIB, WDFY4, ANXA6, PLEKHG6, CCDC80, ITK, RASGRP1, VCAN, CKB, ITGAX, DOCK2, GLI3, FAM20A, FPR1, IL2RA, CD22, PDGFRB, RASGRP3, CCL19, CEP170, BCL6, CAPN13, PDPN, FMO4, PTP4A3, TBC1D9, HRCT1, NEDD4L, PHLPP2, IL33, TNFSF13B, IL1B, DHRS11, ATP2C2, ADH6, OLFML2B, GLIS3, IL21R, VIPR1, TM6SF2, IL1A, PTGDR, CHRDL2, IL22RA1, RFTN1, TRPS1, RERG, LEF1, C1orf162, LILRA1, TSC22D3, ZNF521, GGT6, SCNN1B, IRF4, DPYSL3, S100A8, CXCR2, TMEM171, CTSK, BANK1, ELOVL5, ST3GAL1, TLR3, ACSF2, UGT2A3, SNX10, SERPINF1, ELMO1, PPARG, APBB1IP, CXCL9, SDK1, CWH43, PARP15, MASP1, PRLR, CD3D, ARSD, MEP1B, ST6GALNAC6, CORO1A, ITGA5, PAPPA, HHLA2, MUC20, LILRB2, LSAMP, KYNU, PLEK, CHST15, SLC7A5, CAV1, EHD3, CDH11, SELL, ZEB1, CYYR1, TSPAN11, PRRX1, FRMD3, NRCAM, LTBP2, TNFRSF9, CDKN2B, PCSK6, FAM171B, GLDN, CD177, WFDC2, BGN, FCRLA, COBL, CD80, CDH5, MS4A12, SOSTDC1, PDE9A, PLCB4, CXCL11, FLRT2, SEMA7A, TLR8, SCGB2A1, ACVR1C, CLEC4E, DPT, TUBAL3, BCL2A1, TCL1A, MYO5A, HNF4G, PRKCB, CYP2B6, CCDC69, SLC30A10, LAMP3, TDO2, HYCC1, SLC39A5, ALPK2, CALCRL, NCKAP1L, FAM20C, SELENBP1, AFF3, LRRC31, KLHL6, ANXA13, STYK1, ENPP3, SLC16A6, EDN3, CD84, FMO5, ADAM12, BTK, PLTP, SH2D1A, CLEC2D, JAK3, USP2, CCDC3, EXPH5, CXCR1, CYP4F12, WWTR1, CD180, EDNRA, LRRC66, IL1RN, MYO1A, PIGZ, TLR2, ISX, PLA1A, SLAMF1, ITGB2, ENTPD5, TBX10, LDHD, CHP2, PLCE1, TMEM71, THBS2, TMEM163, TFEC, FGF7, ICAM2, PREX1, HMGCS2, LOXL2, FHIP1A, PTGFR, G0S2, TNFAIP6, B3GNT6, CD19, TAGAP, SLC9A2, CREB5, CLU, OSM, SRPX2, TRAF1, ITPR1, GZMK, SELPLG, TSPYL5, SPP1, PTPRC, CDX2, CLEC2B, MAP2K6, GDPD2, STX19, EBF1, CD3E, CYP2J2, MEP1A, TINAG, NHERF4, ARHGAP25, IHH, LRRC19, PROK2, LILRB1, TTLL6, CCDC88A, PADI2, PRSS8, CD79B, ERG, VGLL3, SLC15A1, ISLR, IFI44L, TNF, FABP2, SATB2, SASH3, HGF, SELP, MAP4K1, GPR65, CRISPLD2, MOGAT2, RASD2, SERPINB9, CHI3L1, GUCY2C, PTPN6, ABCG2, CD72, TRIB2, CA1, S1PR1, BEST4, GUCA2B, IL10RA, PBLD, SLC4A4, SLC3A1, IL7R, ZNF382, SLITRK6, SOCS3, FGF2, IKZF1, MOXD1, MYO7B, B3GNT7, HSD11B2, SERTAD4, TGFB3, ABI3BP, DOCK8, CDHR1, CR1, COL15A1, MMP9, CHI3L2, PDE4B, ITGAM, LRRK2, TIMP3, SP140, PIK3R5
